Paper: PMC12278485
Source: Rummagene, which extracts columns of genes from supplementary tables. Genes are given as human symbols even where the study used another organism, and not in the table's order.

Column: 12943_2025_2394_MOESM3_ESM.xlsx-Sheet1-Supplementary_Table_3_RNA-seq_expression_changes_in_shNSUN2_vs_shCtrl_MOLM-13_cells
Genes (1652): A2M, A4GALT, ABAT, ABCC6, ABCD2, ABLIM2, ABTB2, ABTB3, ACACB, ACCS, ACE, ACOT1, ACOT2, ACP5, ACSS3, ACTA2, ACY3, ACYP1, ADAM11, ADAM22, ADAMTS1, ADAMTS10, ADAMTS12, ADAMTS13, ADAMTS14, ADAMTS18, ADAMTS2, ADAMTS5, ADAMTS9, ADAP2, ADD2, ADGRA3, ADGRD1, ADGRE1, ADGRE3, ADGRG3, ADGRL3, ADM, ADM2, ADPRH, ADRB2, AFDN, AGMAT, AGXT, AHRR, AIF1, AIFM2, AK4, AK5, AKAP17A, AKAP5, AKAP7, AKR1B1, AKT3, ALDH1A3, ALDH1L2, ALDH2, ALDH3A1, ALDH3A2, ALDOC, ALKAL1, ALOX5AP, AMH, AMPD3, AMZ1, ANGPT1, ANGPTL2, ANK3, ANKAR, ANKRD18A, ANKRD22, ANKRD55, ANKRD6, ANKRD63, ANKS6, ANO5, ANO9, ANXA2R, ANXA4, ANXA6, ANXA8, AOC1, APC2, APOBEC3D, APOBEC3H, APOE, APOL6, APP, ARAP2, ARG2, ARHGAP10, ARHGAP22, ARHGAP23, ARHGAP31, ARHGAP44, ARHGAP5, ARHGEF10, ARHGEF17, ARHGEF28, ARHGEF40, ARL4A, ARL4C, ARMC12, ARMC9, ARMCX2, ARMCX3, ARMCX6, ARRB1, ARRB2, ART3, ARTN, ARX, ASAP2, ASCL2, ASGR2, ASNS, ASPNAT, ASS1, ATAD2, ATOH8, ATP13A2, ATP1A3, ATP2B2, ATP2B3, ATP6V0C, ATP6V0E2, ATP6V1C2, ATP8A2, ATP8B1, ATP9A, AUTS2, AVPR2, AXDND1, B3GALT4, B3GNT8, B4GALT6, B9D1, BACE1, BAHCC1, BAIAP2, BANK1, BARX1, BATF, BATF3, BCAM, BCAR3, BEND6, BEX1, BFSP1, BHLHE40, BIK, BLACAT1, BLNK, BMI1, BMP2, BMP8B, BMPR1A, BMPR2, BNIP3, BOLA1, BPI, BTBD8, BTN3A3, BTNL3, BTNL8, BUB3, BZW1, C10orf143, C11orf21, C12orf75, C12orf76, C19orf33, C19orf38, C1orf21, C1orf56, C2CD2, C2orf92, C3orf18, C3orf80, C5AR2, C5orf63, CA13, CA2, CA7, CAB39L, CACHD1, CACNA1A, CACNA1C, CACNA1E, CACNB1, CACNB3, CACNB4, CADM1, CALCRL, CALHM2, CALML4, CAMK1D, CAMK2N1, CAMKK2, CAMTA1, CAPN11, CAPN6, CASZ1, CBR3, CBS, CBX8, CCDC102A, CCDC112, CCDC136, CCDC146, CCDC148, CCDC17, CCDC62, CCDC81, CCDC92, CCDC9B, CCL2, CCL24, CCL25, CCL3, CCL3L3, CCL4L2, CCL5, CCN2, CCNA1, CCND1, CCND2, CCNE1, CCNE2, CCNO, CCNP, CCR10, CCR2, CCR3, CCT6B, CD14, CD163L1, CD180, CD1A, CD226, CD274, CD300E, CD40, CD79A, CDC14B, CDC42EP1, CDC42EP5, CDCP1, CDH2, CDH24, CDH3, CDHR1, CDR2L, CEACAM19, CEBPD, CEP170B, CEP70, CEP85L, CES1, CFAP141, CFAP70, CFH, CGNL1, CHAC1, CHFR, CHI3L1, CHIT1, CHPT1, CHRND, CHST13, CHST2, CIB3, CIBAR1, CIITA, CILP2, CIROZ, CITED1, CKAP4, CLCN4, CLDN1, CLDN11, CLDN12, CLDN23, CLDN9, CLEC12B, CLEC1A, CLEC2B, CLIC2, CLIP3, CLMB, CLSTN2, CLSTN3, CMPK2, CNIH3, CNKSR2, CNKSR3, CNN2, CNRIP1, CNTN1, CNTNAP1, COCH, COL18A1, COL1A2, COL24A1, COL25A1, COL5A3, COL6A1, COL6A3, COL8A2, COL9A3, COLGALT2, CORO2B, CPLANE1, CPNE7, CR1, CRACDL, CRISPLD1, CRLF2, CROT, CRPPA, CRYBB1, CSGALNACT1, CSMD1, CSRP3, CST7, CT45A1, CTNNA2, CTPS2, CTSG, CTSH, CTSL, CTSV, CTTN, CX3CR1, CXCL8, CYB5A, CYBRD1, CYGB, CYP1B1, CYP26B1, CYP2C8, CYP2E1, CYP2S1, CYP2W1, CYP46A1, CYP4V2, CYP51A1, DAB2, DACH1, DAPK1, DAPK2, DBNDD1, DDIT4, DDX60, DEFB1, DEGS2, DEMA1, DENND2B, DENND4C, DENND5B, DEPDC7, DEPP1, DGKG, DHX58, DIPK1B, DISP2, DISP3, DKK3, DLC1, DLG5, DLL1, DLX3, DLX4, DLX5, DLX6, DMC1, DMKN, DMPK, DMWD, DNAH14, DNAH2, DNAI3, DNAJA4, DNM1, DNMT3B, DOCK9, DOK3, DPF1, DPYSL3, DQX1, DRC7, DSC2, DSG2, DST, DTNB, DUSP16, DUSP19, DUSP4, DUSP6, DYNC1I1, DYNC2H1, DYNLT2B, DYRK3, DZANK1, DZIP1, DZIP1L, EBF3, EBF4, EBI3, ECI2, ECM1, EDIL3, EDNRB, EFCAB12, EFNA3, EGFL7, EGR1, EGR2, EGR3, EIF5A2, ELAVL4, ELF3, ELL3, EMID1, EML6, EMP1, EN2, ENC1, ENDOD1, ENO2, ENO4, ENOSF1, ENPP2, ENTPD1, EPAS1, EPB41L2, EPB41L4B, EPHA1, EPHB2, EPHB6, EPHX2, EPS8, EPSTI1, ERBB4, ERLN, ERMP1, ERO1B, ERRFI1, ERV3-1, ESM1, ESPNL, ESRP1, ESYT1, ESYT3, ETS1, ETV1, EVC, EVPL, EXD2, EXD3, F11, F12, F2R, F3, F8, F8A1, FABP5, FAM110B, FAM111B, FAM114A1, FAM120C, FAM131A, FAM135B, FAM169A, FAM171A1, FAM177B, FAM241A, FAM241B, FAM78B, FAM81A, FAM89A, FANK1, FAP, FAR2, FARP1, FAT1, FBP1, FBXO16, FBXO17, FBXO2, FBXO39, FBXO44, FCGBP, FCGR2B, FCGRT, FCHO2, FCRLA, FCRLB, FERMT1, FEZ1, FFAR4, FGD6, FGF17, FGF5, FGF9, FGFR1, FGFR3, FGG, FHL1, FIBCD1, FIGNL2, FJX1, FKBP1B, FLRT1, FLT1, FLT4, FNBP1L, FOS, FOSB, FOXA1, FOXD1, FOXO1, FOXO6, FOXP2, FRA10AC1, FRMD4A, FSCN2, FTCD, FUT6, FYN, FZD3, FZD4, FZD6, GAB1, GABRB1, GAD1, GAL, GAL3ST2, GALNT12, GALNT18, GALNT2, GALNTL6, GAPT, GARIN1A, GAS1, GATA2, GBGT1, GBP2, GBP5, GDAP1L1, GGT5, GIMAP1, GIMAP6, GJA1, GJA3, GKAP1, GLB1L2, GLCCI1, GLI1, GLIPR2, GNA11, GNA15, GNG11, GNG4, GOLGA6L9, GOLGA7B, GP9, GPA33, GPC2, GPC3, GPNMB, GPR137C, GPR161, GPR176, GPR18, GPR20, GPR34, GPR35, GPR55, GPR62, GPR63, GPR65, GPRC5B, GPRC5C, GPRIN1, GPT2, GPX7, GRAP, GRAPL, GRB7, GREB1, GRIN2C, GRIN3A, GRK4, GRK5, GSG1, GSN, GSTA4, GTF2IRD1, GUCA1B, GUCY2F, GYPC, H1-7, H2AC6, H2AJ, H2BC9, H3C7, HABP4, HACD1, HAL, HAPLN4, HCN2, HCST, HDX, HELZ2, HERC5, HERC6, HES1, HES6, HESX1, HFE, HGF, HHEX, HHIPL1, HINT3, HIP1R, HIPK2, HIVEP2, HK1, HK3, HLA-DPB1, HLA-DQB1, HLA-DRA, HLA-DRB1, HMCN1, HMGA2, HMX2, HMX3, HNF4G, HOMER2, HOMER3, HOXA10, HOXA13, HOXA2, HOXA3, HOXA5, HOXA6, HOXC10, HOXC4, HOXC5, HOXC6, HOXC8, HOXC9, HRK, HS3ST1, HS3ST3B1, HS3ST4, HS6ST1, HS6ST2, HSD11B2, HSD17B8, HSF2BP, HTATIP2, HUNK, HYI, ICAM4, ICAM5, IDS, IER3, IFI16, IFI27, IFI30, IFI44, IFI44L, IFI6, IFIT1, IFIT3, IFIT5, IFITM1, IFITM3, IFNLR1, IFT27, IFT57, IFT81, IGF1R, IGF2BP1, IGFBP2, IGFBP6, IGFBP7, IGFN1, IGSF1, IGSF10, IGSF6, IGSF9B, IKZF2, IL12A, IL17D, IL17RC, IL18, IL18R1, IL18RAP, IL1A, IL1B, IL1R2, IL23R, IL2RB, IL2RG, IL32, ILDR2, IMPG2, INHBA, INHBE, INKA1, INPP4B, INSM1, INTU, IP6K3, IQSEC1, IQSEC3, IRAG1, IRX3, IRX5, ISM1, ITGB3, ITM2C, ITPR3, ITPRIPL2, JAG1, JAG2, JAZF1, JCAD, JHY, JPH2, JPT2, KALRN, KANK2, KATNAL2, KAZALD1, KCNA3, KCNE1, KCNE3, KCNH4, KCNIP4, KCNK7, KCNMB1, KCNQ4, KCNS1, KCNS3, KDM5B, KDM7A, KHDRBS2, KHDRBS3, KIAA0513, KIAA1549, KIAA1549L, KIAA1755, KIF17, KIF21B, KIF26B, KIT, KLF15, KLHL29, KLHL3, KLHL30, KLHL31, KLHL35, KLHL4, KLKB1, KLRG1, KMO, KMT2A, KRABD3, KRCC1, KREMEN2, KRT17, KYNU, L3MBTL4, LAMA2, LAMC1, LANCL3, LAPTM4B, LATS2, LAX1, LBH, LCN9, LDHD, LDLRAD3, LDLRAD4, LGR4, LGSN, LHFPL6, LHPP, LHX2, LHX9, LILRB1, LIMD2, LIMS4, LIN28B, LIN52, LIN7A, LINC02798, LKAAEAR1, LMF1, LMNTD2, LMO1, LMO7, LOC100653133, LOC101929614, LOC105373071, LOC107985876, LOC112267968, LOC400499, LPAR3, LPCAT1, LPO, LRIG1, LRP2BP, LRP6, LRRC14B, LRRC3, LRRC37A3, LRRC49, LRRC56, LRRC70, LRRC8C, LTBP2, LURAP1L, LYPD6, LYZ, M1AP, MAGED1, MAGEH1, MAMDC4, MAN1A1, MANEAL, MAP10, MAP1A, MAP1LC3A, MAP3K1, MAP3K9, MAPK8IP2, MAPT, MARCHF1, MARCKS, MC1R, MCC, MCF2L2, MCOLN3, MCUB, MDFIC, MDGA1, MECOM, MEIOB, MEIS2, MELTF, MERTK, MESP1, MEST, METTL9, MEX3A, MFAP4, MFGE8, MFSD6, MGAT4A, MGAT5B, MGLL, MIER2, MKRN3, MLC1, MLF1, MLH3, MLPH, MLXIPL, MMP24-AS1-EDEM2, MMP9, MNMIP1, MOB3B, MORN4, MOV10, MOXD1, MPEG1, MPO, MPP3, MPP7, MPV17L, MREG, MSC, MSRB3, MST1, MSX1, MSX2, MT1E, MT1G, MTA3, MTARC1, MTCL3, MTTP, MTURN, MTX3, MUC1, MUC19, MUC20, MUC8, MVB12B, MX1, MXRA7, MYBPC1, MYEF2, MYL5, MYLK2, MYO16, MYO1A, MYO1B, NAALADL2, NAP1L1, NAP1L5, NAV1, NBEAL2, NBPF1, NCAM1, NCF2, NCOA1, NCOR2, NDFIP1, NEB, NECAB2, NECTIN1, NEFH, NEUROG3, NFAM1, NFE2, NFIA, NHLH2, NHSL2, NKD1, NKX2-2, NKX3-2, NKX6-1, NLGN2, NLGN4Y, NLRC3, NLRP12, NLRP6, NME8, NMNAT2, NMUR1, NOD2, NOMO3, NOTCH2NLB, NPAS1, NPAS4, NPIPB9, NPM2, NPR2, NPR3, NPTX2, NPTXR, NR2F1, NR2F2, NR5A2, NRGN, NRIP1, NSUN2, NT5C3B, NT5DC3, NTN3, NTNG2, NUAK1, NUDT16, NUDT17, NUDT8, NUTM2A, NUTM2E, OAS1, OAS2, OAS3, OBSCN, OBSL1, OCIAD2, OCSTAMP, ODAD3, OLFML2B, OLIG1, OLIG2, OLR1, ONECUT3, OPN3, OPRL1, OPTN, OSR2, OTOF, OTP, OVGP1, OVOL2, OXCT2, P2RY1, P2RY13, P3H3, PABPN1L, PACSIN3, PADI2, PADI3, PADI4, PAIP2B, PAK3, PALD1, PALM, PAM, PAPLN, PAPPA2, PARP12, PAX5, PAX6, PAX8, PCDH11X, PCDH11Y, PCDH12, PCDH7, PCDHA1, PCDHA10, PCDHA3, PCDHB10, PCDHB13, PCDHB14, PCDHB16, PCDHB2, PCDHB3, PCDHB4, PCDHB5, PCDHB6, PCDHB8, PCDHB9, PCDHGA11, PCDHGA12, PCDHGA4, PCDHGA5, PCDHGA6, PCDHGA7, PCDHGB2, PCDHGB3, PCDHGB6, PCDHGB7, PCDHGC3, PCDHGC5, PCLO, PCNX2, PCSK6, PDCD1LG2, PDE1B, PDE9A, PDGFC, PDK1, PDLIM1, PDYN, PEG3, PELI1, PELI2, PELI3, PEX12, PEX5L, PEX6, PFN4, PGAP1, PGAP4, PGBD5, PGRMC1, PHACTR3, PHC1, PHGDH, PHKA1, PICK1, PIK3CA, PIK3R5, PIM1, PIMREG, PIP5KL1, PITPNM2, PKD1L3, PKD2, PKIG, PLA2R1, PLAC8, PLAG1, PLAGL1, PLAUR, PLCL2, PLCXD1, PLCXD3, PLEKHA1, PLEKHA5, PLEKHA6, PLEKHG3, PLEKHH1, PLEKHH2, PLEKHH3, PLEKHO1, PLK2, PLXNA3, PLXNA4, PLXNB3, PLXNC1, PLXND1, PMAIP1, PMP22, PNCK, PNPLA1, PNPLA4, PODXL, POFUT4, POLB, POMGNT2, PON2, POPDC1, POPDC3, POU3F2, POU4F1, POU5F1, POU6F1, PPARG, PPFIA4, PPFIBP2, PPIL6, PPL, PPM1E, PPM1M, PPP1R13B, PPP1R3F, PRAM1, PRAME, PRDM11, PRDM13, PRDX3, PRF1, PRICKLE1, PRICKLE2, PRKACB, PRKCH, PRL, PROB1, PROC, PRODH, PRR15, PRR19, PRR5, PRRG1, PRRT3, PRSS12, PRSS57, PRTN3, PRX, PRXL2A, PRXL2B, PSD, PSD3, PSTPIP2, PTGDS, PTGER1, PTGER2, PTGFRN, PTGR1, PTK2, PTK6, PTMS, PTPN13, PTPN14, PTPRN2, PTPRS, PTX3, PVR, PXN, QPCT, QPRT, RAB11FIP3, RAB12, RAB15, RAB17, RAB30, RAB32, RAB37, RAB3B, RAB3IL1, RAB6B, RAD54B, RADX, RAET1E, RANBP17, RAP1GAP, RAP1GAP2, RAP2A, RAPGEF3, RASA1, RASD1, RASGRP3, RASL11B, RASSF4, RAVER2, RBM38, RBM47, RCOR2, RDM1, RECQL4, RET, RETN, RFX2, RGS1, RGS16, RGS2, RHBDL1, RHOBTB3, RHOC, RHOH, RIGI, RIMBP3B, RIPK4, RIPOR2, RNASE10, RNF217, RNFT2, ROPN1L, ROS1, RPL10, RPL39L, RRM2, RSAD2, RSPH9, RTL8C, RTN2, RUFY4, RXRA, S100A3, S100A5, S100A6, S100A8, S100B, S100P, S1PR4, SACK1A, SAMD11, SAMD12, SAMD4A, SAMD9L, SARM1, SASH1, SBF2, SCAMP5, SCARF2, SCART1, SCD5, SCGB2B2, SCHIP1, SCML1, SCNN1D, SDS, SELENOP, SEMA6A, SEMA7A, SEMG1, SERF1B, SERINC2, SERPINB2, SERPINE1, SERPINH1, SESN3, SEZ6L, SGSH, SH2B2, SH2D2A, SH3BGRL2, SH3BP5, SH3KBP1, SH3PXD2A, SH3RF1, SH3RF3, SH3TC1, SH3TC2, SHC3, SHH, SHISA2, SHISA8, SHISAL2A, SHMT2, SHROOM2, SHTN1, SIAE, SIGLEC1, SIGLEC7, SIGLEC9, SIPA1L2, SIRPD, SIRT4, SIX1, SIX2, SIX4, SIX5, SKIDA1, SLA2, SLAIN1, SLAMF1, SLC12A7, SLC13A3, SLC14A1, SLC16A2, SLC16A9, SLC22A16, SLC22A23, SLC26A1, SLC26A11, SLC27A2, SLC27A5, SLC2A11, SLC2A6, SLC2A8, SLC35D2, SLC35D3, SLC35F1, SLC35F3, SLC37A3, SLC44A1, SLC45A3, SLC47A1, SLC49A4, SLC4A11, SLC4A5, SLC4A7, SLC4A8, SLC51A, SLC6A8, SLC9A3, SLC9A7, SLC9A9, SLC9B1, SLC9C2, SLCO4C1, SLCO5A1, SLFN12, SLFN13, SLIT1, SLIT3, SLITRK5, SLITRK6, SLPI, SLX1A, SMAGP, SMARCA1, SMIM10, SMIM24, SMIM45, SMOX, SMYD3, SNRPN, SNX24, SNX25, SNX9, SOBP, SOCS1, SOCS2, SORCS2, SORT1, SOX18, SOX5, SP7, SPATA1, SPATA24, SPATA9, SPATC1, SPATC1L, SPATS2L, SPCS3, SPIRE2, SPOCK1, SPOCK2, SPON2, SPP1, SPRED3, SPRY4, SPTB, SRCIN1, SRPK3, SRRM3, SSBP2, SSR4, ST14, ST18, ST3GAL5, ST6GALNAC3, ST8SIA5, ST8SIA6, STAP1, STAR, STARD13, STAT4, STC1, STC2, STOX1, STXBP1, STXBP5L, STYXL2, SYCP2, SYDE2, SYNE1, SYNPO, SYNPO2, SYT2, SYT3, SYTL3, TBC1D10C, TBC1D16, TBC1D30, TBC1D3D, TBC1D3K, TBXA2R, TCEAL3, TCF23, TCF7L2, TDO2, TEC, TERT, TES, TESC, TET1, TEX22, TFAP2A, TFAP2C, TFAP2E, TGFA, TGFB2, TGFBI, TGM3, THBD, THBS1, THBS3, THEM4, THSD1, THSD7A, TIAM1, TIGD4, TIGD7, TINAGL1, TJP3, TKTL1, TLCD3A, TLE2, TLE5, TLE6, TLR4, TMCC2, TMCC3, TMEM150B, TMEM158, TMEM17, TMEM187, TMEM229B, TMEM243, TMEM263, TMEM273, TMEM37, TMEM45A, TMEM51, TMEM65, TMEM86A, TMOD2, TMT1B, TMTC2, TNFRSF13C, TNFRSF14, TNFRSF19, TNFRSF8, TNFSF13B, TNNI1, TNR, TNS1, TNXB, TOMM34, TOX2, TP53AIP1, TP53I11, TP53I3, TP53INP2, TP73, TPD52, TPTEP2-CSNK1E, TRAF3IP3, TREM2, TRHDE, TRIB2, TRIM3, TRIM58, TRIM71, TRIM72, TRIO, TRMT9B, TRNP1, TRPA1, TRPC6, TSKS, TSKU, TSPAN13, TSPAN14, TSPAN2, TSPAN32, TSPYL4, TTC6, TTC7B, TTLL1, TTLL7, TUBA8, TUBB2A, TUBB3, TUFT1, TVP23A, TVP23C, TXLNB, TYMP, TYRP1, UBA7, UBASH3B, UBL4B, UBQLNL, UGT3A1, ULBP1, ULK2, UNC13B, UNC5A, UNC5B, UNCX, UPB1, USP18, USP27X, UST, UTF1, VAMP7, VASH2, VCAN, VEGFA, VENTX, VIT, VPS35L, VPS37D, VSIG4, VWDE, WASF3, WDR35, WDR49, WFS1, WNT10A, WNT10B, WNT5A, WNT7B, WWC2, WWC3, WWP1, XAGE1B, XK, YOD1, ZBED3, ZBED6, ZBTB16, ZBTB18, ZBTB32, ZC3H12C, ZC3H6, ZC4H2, ZDHHC11, ZDHHC14, ZDHHC23, ZEB1, ZFP14, ZFP36L1, ZFP37, ZIC1, ZIC2, ZIC4, ZIC5, ZMAT1, ZNF117, ZNF185, ZNF205, ZNF219, ZNF221, ZNF222, ZNF273, ZNF284, ZNF302, ZNF320, ZNF331, ZNF334, ZNF347, ZNF35, ZNF350, ZNF358, ZNF382, ZNF385A, ZNF395, ZNF426, ZNF432, ZNF442, ZNF461, ZNF467, ZNF468, ZNF469, ZNF485, ZNF497, ZNF506, ZNF512B, ZNF513, ZNF525, ZNF530, ZNF536, ZNF550, ZNF562, ZNF566, ZNF567, ZNF568, ZNF571, ZNF573, ZNF586, ZNF595, ZNF600, ZNF605, ZNF610, ZNF611, ZNF614, ZNF615, ZNF658, ZNF665, ZNF669, ZNF671, ZNF69, ZNF701, ZNF703, ZNF717, ZNF718, ZNF721, ZNF738, ZNF793, ZNF8, ZNF808, ZNF813, ZNF816, ZNF821, ZNF829, ZNF836, ZNF837, ZNF85, ZNF878, ZNF880, ZNF93, ZNRF1, ZP3, ZSCAN16, ZXDA, ZYG11A

Column: 12943_2025_2394_MOESM5_ESM.xlsx-Sheet1-Supplementary_Table_5_Prognostic_hazard_ratios_of_candidate_genes
Genes (30): AIFM2, ARHGEF40, ASPNAT, CAMKK2, CCDC92, CLMB, CNN2, GNA15, KANK2, KIF21B, LGR4, LHPP, LPCAT1, MIER2, MUC1, NBEAL2, NCOR2, NRGN, PEX6, PLEKHH3, PLEKHO1, PRSS57, PTMS, RBM38, RET, SLC2A11, SLC9A3, TLE5, VENTX, ZNRF1
